Paper: PMC1448211
Gene lists read by software from the paper's tables and supplementary files (Rummagene). Names were converted to human gene symbols, whatever the organism studied; row order is not kept.

Column: 1471-2164-7-68-S1.doc-0-Genes_ID
Caption: no difference in the expression level of p53 based on steady state total mRNA (**Additional file 1**)  Additional File 1Gene expression affected by TS over-expression based on profiling steady state mRNAs in HCT-C18 (TS-) and HCT-C18 (TS+) cells. This file contains the global gene expression profile of HCT-C18 (TS-) and HCT-C18 (TS+) cells based on steady state total mRNA expression using human high density CodeLink oligo array (20 K). Over 38 genes were changed in their expression in response to TS expression (n = 3, p < 0.05 and 4-fold cut-off)  Click here for file
Genes (28): ACAP1 AGR2 ANXA1 ASTN1 BCHE C4BPB CACNB2 DLC1 EVPL FABP4 FDFT1 HSD17B2 IFITM1 INHBA KRT13 LNX1 LRMDA MT3 NTS PI3 PLAT PTGS2 PTPRN2 RBMS3 SCD SLPI STEAP1 TXNIP

Column: 1471-2164-7-68-S2.doc-0-Genes_ID
Caption: to decrease by 4.5-fold compared to the p53 mRNA level in HCT-C18 (TS-) cells (**Additional file 2**)  Additional File 2Gene expression affected by TS over-expression based on profiling polysome associated mRNAs in HCT-C18 (TS-) and HCT-C18 (TS+) cells. This file contains the gene list of potential novel genes controlled at the post-transcriptionally by TS protein. Polysome associated mRNAs from both HCT-C18 (TS-) and HCT-C18 (TS+) cells were isolated and expression analysis was performed using human high density CodeLink oligo array (20 K). Over 149 genes were effected in TS overexpressing HCT-C18 (TS+) cells (n = 3, p < 0.05 with 4-fold cut-off)  Click here for file
Genes (111): ADO AGR2 ALCAM ANAPC1 APPL1 ARHGEF16 ASNS ATP2B1 ATP5F1A ATP5PB BAK1 BAZ2B BRD7 BTBD1 CCT8 CD58 CDC123 CDKN1A CLPX CPVL CRYZ CRYZL1 CYP4F12 DNAJA1 ECD EGFR ELAPOR1 EMP3 ERO1A ETFA FABP4 FKTN FOXA1 FST GCSH H2AX HDAC2 HPRT1 HSD17B2 IFI44 IFITM1 IMPA1 INHBA ITGB6 KPNA3 KRT13 LANCL1 LGALS4 LIG1 LMO7 LRMDA MAD2L1 MAP7 MINPP1 MNAT1 MOCS2 MPHOSPH9 MRPL19 MRPL3 MTPN MYNN NALF2 NFAT5 NKRF NR3C2 OIP5 OMA1 OTUD6B PABPC4 PEX1 PEX2 PHF10 PHYH PI3 PLAT PLCB4 PPID PPP1CC PPP1R9B PRAF2 PRUNE1 PSMC6 PTPN12 RAB4A RAP1GDS1 RNGTT RRAD S100A2 SCD SERTAD1 SLBP SLC25A3 SLC7A8 SLCO3A1 SLPI SMAD2 SNX5 SQLE SRGAP2 SRP54 SRPRA TENM4 TNFAIP8 TP53 TRIM13 USP33 WDR12 XPC XPO1 YTHDF2 ZW10

Column: 1471-2164-7-68-S4.doc-0-Gene_ID
Caption: off. The clustering analyses are shown in Figure 5 (For complete gene list see **Additional file 4**)  Additional File 4Effect of 5-FU treatment on polysome associated mRNAs expression in HCT-C18 (TS+) cells. This file contains both acute and delayed response genes that were affected at post-transcriptional level by 5-FU treatment. Polysome associated mRNAs were isolated from control, and 5-FU treated samples at 4 hrs and 24 hrs. Gene expression analysis via microarray revealed that over 67 genes were affected in response to 5-FU (n = 3, p < 0.05 with 4-fold cut off). The clustering analyses are shown in Figure 5  Click here for file
Genes (50): AKR1B10 AKR1C3 ANKRD11 ANKRD36B BCKDHA C1orf35 CD52 CDKN1A CEBPB CSNK1E CYP2F1 CYP3A4 DARS1 EMC1 FOXC1 GPR132 GRINA HAPLN2 HM13 HTR7 IREB2 KLK15 MAP3K20 MDFIC MEF2B MRAS NEUROD1 NFIC NKIRAS1 PRSS2 PUM1 PURA RDX REST REV1 SCN2B SERTAD1 SFN SLCO2A1 SRP72 TAF3 TJP3 TPP1 TRIB3 TSC2 TSHZ1 UNC5B VPREB3 VPS35 WBP4

Column: 1471-2164-7-68.nxml--Gene_ID
Caption: with 5-FU using Venn diagram analysis. The overlapping gene list is shown in Table **2**  2SPRR1ARRM2KRT6A, B, CSPRR1BGP1BBCDKN1ASEI1KRT17PLAUDDB2SFN
Genes (10): CDKN1A DDB2 GP1BB KRT17 PLAU RRM2 SERTAD1 SFN SPRR1A SPRR1B

Column: 1471-2164-7-68-S3.doc-0-Gene_ID
Caption: cut-off. The clustering analysis is shown in Figure 4. (For complete gene list see **Additional file 3**)  Additional File 3Effect of 5-FU treatment on steady state mRNAs expression in HCT-C18 (TS+) cells. This file contains a gene list associated with both acute and delayed response genes following 5-FU treatment in HCT-C18 (TS+) cells by gene expression profiling analysis using steady state total mRNAs isolated from control and 5-FU treated samples at 4 hrs and 24 hrs time points. The expression analysis reveals that over 46 genes were affected by 5-FU treatment by One-way ANOVA analysis (n = 3, p < 0.05 with 4-fold cut-off). The clustering analysis is shown in Figure 4  Click here for file
Genes (36): AKAP12 C4BPB CD38 CDIPT CDKN1A CST8 CXCL8 CXCR4 DDB2 DHX15 DKK4 EIF4E FAM20C GP1BB H2AX H4C14 HSD17B2 KRT17 MCM10 MFN2 ORC6 PLAU PRPS1 RCBTB2 RPS26 RRM2 S100A2 SAMHD1 SCNN1B SERTAD1 SFN SPINK4 SPRR1A SPRR1B SPRR3 STARD7

Column: 1471-2164-7-68-S5.doc-0-Gene_ID
Caption: affected. The clustering analysis is shown in Figure 6 (For complete gene list see **Additional file 5**)  Additional File 5Effect of 5-FU treatment on steady state mRNAs expression in HCT-C18 (TS-) cells. This file contains gene list based on gene expression profiles generated from these samples. These genes are mainly associated with TS independent toxicity in response to 5-FU by direct incorporation to RNA and DNA. The clustering analysis is shown in Figure 6. This file contains a gene list of 185 genes (n = 3, p < 0.05 with 4-fold cut-off) affected by 5-FU exposure in HCT-C18 (TS-) cells in the presence of thymidine  Click here for file
Genes (140): ABCC11 ACTN4 AKR1B10 ALAS2 ALDH1A3 ALDH3A1 ALDH7A1 ALG1 AQP3 ASTN1 BMP2 BRD3 BTG2 CABYR CACFD1 CBR3 CCND3 CDC45 CDKN1A CEACAM1 CGN CHMP4B CHST6 CNP COL17A1 CSF3R CSRNP1 CTSV CYFIP2 DDB2 DKK2 DNAI1 DUSP5 ELAVL1 EPS8L2 EVPL FAM20C FBLN5 FDFT1 FDXR FICD FOXC1 GLTP GNMT GP1BB GPR87 GRAP GRIN2C HAGH HELZ HLA-DRB1 IER3 IFNB1 IK IRX5 KIAA0040 KRT15 KRT17 KRT5 LAMA3 LAPTM5 LEFTY2 LGALS1 LY6D LYL1 M6PR MAP4 MARK2 MAZ MMP28 MOGS MPDU1 MRPL12 MT3 NECTIN1 NELFB NFATC1 NFIC NFKBIA NIPAL3 NKIRAS1 NME4 NYNRIN OSBPL11 OVOL2 PARD6G PCDH12 PCDH7 PI3 PI4K2A PIDD1 PITX1 PLA2G15 PLAT PLAU POLH PPP1R14A PPY RAB21 RAB5C RAC2 RASA4 RAVER1 RHOG RRM2 RRP9 S100A2 SDC4 SDCBP2 SERPINB8 SERPINE1 SERTAD1 SFN SLC14A2 SLC2A1 SLC4A2 SMTN SPINK4 SPRR1A SPRR1B SPRR3 TAF11 TFAP2C TGFA TK1 TM7SF2 TM7SF3 TMPRSS4 TNFRSF10A TNNI2 TP53INP1 TRAF4 TREX1 TRG TUBB TUBB6 UBA1 WSB2 XPC ZNF79
